Paper: PMC3960196
Gene lists read by software from the paper's tables and supplementary files (Rummagene). Names were converted to human gene symbols, whatever the organism studied; row order is not kept.

Column: oncotarget-05-0140.nxml--Gene
Caption: Because down-regulation of miR12**5**  NGS mutations as assessed by IonTorrent technology in 7 patients with low miR125a-5p expression (in patients 4 and 6, 2 different clones, a and b, were observed)DDX3XSF3B1MYD88TP53XPO1ATMFBXW7
Genes (7): ATM DDX3X FBXW7 MYD88 SF3B1 TP53 XPO1
